Paper: PMC2815550
Gene lists read by software from the paper's tables and supplementary files (Rummagene). Names were converted to human gene symbols, whatever the organism studied; row order is not kept.

Column: bcr2456-S1.doc-0-Gene_Name
Caption: (Roche Diagnostics, Basel, Switzerland) for all target genes and endogenous control (see Additional file **1**)  Additional file 1Word document containing a table showing genes, primers and Universal Probe Library from Roche© used for qRT-PCR analyses in the present study  Click here for file
Genes (11): ARHGEF7, ATP11A, CDC16, CUL4A, DCUN1D2, GAS6, GRTP1, LAMP1, MCF2L, RASA3, TFDP1

Column: bcr2456.nxml--Gene_Name
Caption: the minimal common region of amplification, we used data from a previous aCGH analysis [**2**]  List of genes located in the minimal common region of amplification at 13q34ANKRD10ARHGEF7C13orf16SOX1C13orf28TUBGCP3C13orf35ATP11AMCF2LF7F10PROZPCID2CUL4ALAMP1GRTP1ADPRHL1DCUN1D2TMCO3TFDP1ATP4BGRK1LOC100130386GAS6FLJ44054RASA3CDC16UPF3AZNF828
Genes (26): ADPRHL1, ANKRD10, ARHGEF7, ATP11A, ATP4B, CDC16, CHAMP1, CUL4A, DCUN1D2, F10, F7, GAS6, GRK1, GRTP1, LAMP1, MCF2L, PCID2, PROZ, RASA3, SLC9D1, SOX1, SPACA7, TEX29, TFDP1, TUBGCP3, UPF3A
